Gene lists read by software from the paper's tables and supplementary files (Rummagene). Names were converted to human gene symbols, whatever the organism studied; row order is not kept.

Genes (6): GAPDH, MUC5AC, MUC4, ABCG2, KRT4, KRT7
Column: v1.xml-Table_2-Gene

Paper: PMC11985266
